Paper: PMC13782926
Source: Rummagene, which extracts columns of genes from supplementary tables. Genes are given as human symbols even where the study used another organism, and not in the table's order.

Column: mmc1.docx-0-Item
Genes (5): GAPDH, LPL, FASN, FABP4, SCD
